Paper: PMC8394167
Source: Rummagene, which extracts columns of genes from supplementary tables. Genes are given as human symbols even where the study used another organism, and not in the table's order.

Column: v1.xml-Table_2-Gene
Genes (9): DUSP9, DUSP4, DUSP16, DUSP2, DUSP6, DUSP10, DUSP5, DUSP7, DUSP1
